Source: Rummagene, which extracts columns of genes from supplementary tables. Genes are given as human symbols even where the study used another organism, and not in the table's order.

Genes (5): MAPK1, SRC, CASP3, TNF, IL1B
Column: fphar-14-1101240.nxml--Gene
Caption: and NG-R1 were −6.8 kcal/mol, −8.9 kcal/mol, −6.8 kcal/mol, −8.6 kcal/mol and −5.7 kcal/mol (**Table 4**)  The binding energy of NG-R1 and core targets (kcal/mol)TNFSRCIL1BMAPK1CASP3

Genes (51): ADRB2, PPARG, P2RY12, MTOR, DRD2, HPSE, CYP2D6, FGF2, AR, F9, PTPRC, HDAC6, ITGB3, MMP8, HSP90AA1, C3AR1, ITGAV, CTSB, IL2, HTR2A, PIK3CG, MET, AGTR1, ITGA2B, TOP1, KDR, ADORA2A, VDR, CASP3, IL1B, PFKFB3, TNF, SRC, LGALS3, STAT3, PPARA, SLC37A4, GRB2, HSD11B2, MMP9, ATP1A1, ITGA4, DRD1, PTPN1, MAPK1, NFKB1, NR3C1, VEGFA, HLA-A, PIK3CA, BCL2L1
Column: Table1.DOCX-0-Gene_symbol
Caption: Click here for additional data file

Paper: PMC9880176
